Source: Rummagene, which extracts columns of genes from supplementary tables. Genes are given as human symbols even where the study used another organism, and not in the table's order.

Genes (907): ATE1 CITED1 WSCD1 SPMIP4 SLC26A11 ACP4 BZW2 POPDC3 THAP6 DCAF6 METTL18 GPX7 C6 DHTKD1 TPD52L2 FSTL1 LRATD2 SRGAP2C MRPL44 RPRM CCNP SCUBE2 GYG1 SYT8 AKAP6 CCDC17 BDKRB2 CLTRN OLFML3 NANOS1 TNNT2 GJA3 UCN2 PTN MPP3 TMEM64 KLK11 TINAGL1 ZNF92 TEX2 HACE1 LZTR1 AFAP1 WNT16 BCAS2 GPC5 GLIS1 CSRNP3 SGK3 SUCLA2 PYROXD2 GALNT15 MLPH ZC2HC1C FOXF2 PADI4 CYP51A1 TFAP2A NYNRIN FBLN1 BCAN RFC4 RAI2 SMAD9 SCARA5 KLF8 EDIL3 GTPBP10 EDN3 RPE65 CTSV PGM2 BRD9 CYP3A4 XBP1 SOX7 LAMP1 SYCE3 KCNC4 BMP7 MAGEE1 MAGEB4 ALDH1A2 BRF2 ASAH1 MAGI2 SFTPC SFRP1 USHBP1 PI16 HOMER1 CASP7 FHL2 ALG14 SSTR2 KHK H2AC7 VIPR1 COQ10A LYPLAL1 TRPM3 PKP3 HMGA1 GPAM ACYP2 TRIP13 ROPN1B SLC6A20 LIPG VAT1 IL26 EFHC2 TEX30 H2BC9 FNDC1 KANSL2 ZNF614 CHST6 LRRN1 NME8 RCE1 SERPINB5 MRPL36 TOM1L1 CISD1 NELL2 FAM241B ABHD12 TPD52L1 INPP5K SMOC2 MYO5C TMEFF2 OMG TSPAN13 LRRN2 TYR DXO CILP EBF1 TTLL1 PSD2 SCUBE1 KIF14 RASGRP2 TOX3 ANKRD62 PPIC GLI2 SIX1 POLD2 SERINC1 GALNT11 SOAT2 SUPT5H DAB2 ZDHHC4 ELF1 PRAF2 PPA1 NPC2 LDAF1 MOV10 TMEM259 GDF11 ZNF428 TNXB CABYR GTPBP3 RSPH14 MRAP MMD INSIG1 PDE11A NUP62CL SLIT3 PHF12 SCGB3A1 SLC9A2 KCNIP3 TMEM250 SPRR2G CYBA TDRD10 MRM1 ETV3L LUM CLU AQP11 DENND2A NDP CXCL14 RIN1 RXRA RRBP1 RNFT2 ABHD18 H2BC26 SMARCD2 OR2F1 PAPSS2 BCL10 TGFB1I1 RGS9 FILIP1L FRZB CD1A ZNF138 SAMD11 H4C9 STRIP2 XRCC1 FZD9 CLGN SHTN1 C5 ZNF215 C1QTNF7 GPX8 HACD4 ASPNAT TTLL4 TOB1 CPED1 MCM2 KAZALD1 CFAP61 ANXA3 TAOK2 TIGAR S100P H2AC19 ZNG1B NSUN3 HOXC6 PTPRR TPGS2 ACTA2 TNNI3 ZNF100 CCZ1 DAB2IP KRT72 SLC9A6 SQLE CHN1 IFNLR1 FBXO32 CDK2 CMYA5 CRYZL1 PRDX3 WNT10A ALDH3A2 TASOR2 GARIN5A CRY2 STX3 GLTPD2 RAP2A SNAI1 IBSP ROR1 CACNA2D3 ZNRF3 SLC16A9 MCOLN3 LRIG1 KIF2B DHCR7 DDX11 MIPOL1 ZNF605 PPARG RCN3 RAB33A TBC1D15 RCC1L CHAD SRSF2 PCOLCE CSRP3 RIPPLY1 LRCH1 NHERF1 APOC1 CAVIN1 KIZ HEPACAM2 LYPD6B SEMA4G C15orf61 LIPE INSYN1 CERK USP12 IL4I1 CHN2 PIGX EGFL6 MS4A7 GABPB2 PCDHA11 ANGPTL2 CACTIN ST8SIA5 SERAC1 FOLR2 AGPAT5 ELN DOCK3 PHC1 ZNF224 SUMO3 SCGN FEM1B FDXR SIRPB2 TNC OGFRL1 LMTK1 MYLK ADAMTS1 VN1R5 AKT2 COL1A2 PLEKHG3 ASAP1 IL20RA IMP4 DDX3Y PXYLP1 CEP72 KIAA1210 PLAG1 SIAH2 CD86 HEG1 MYOF STK38 NCAN PLD2 SDR39U1 MAN2A1 MSANTD2 PENK CLIC2 C20orf96 CDK5 SLC16A8 TRIM55 TIMM10B ZNF449 SERPINF1 DPYSL3 CA2 HTR6 FGF9 GPATCH2L COL14A1 ZNF234 NPL NDUFA5 PPM1M CCZ1B DHRS13 EPN1 SSBP1 RYR3 KRT7 PRG2 VPS9D1 TTBK1 PROCR SYNM ZNF326 CYP2U1 AQP3 NUP58 GTF2H4 OAT PTPN21 DEFB104B EFR3B CDH8 SPRY1 PTPRZ1 IGH POTED OR51B4 PTS SLC7A3 ZNF653 COLGALT1 ACSF2 ABCB8 CIART CRHBP BCAT1 FOXP4 HENMT1 TIAM2 THBS4 BPIFA3 EEF2 CST5 NME1 GPC4 MYRIP H2BC15 CD8A PROKR1 ATP12A NAV1 JCAD EMP1 NGFR CHRNA3 TRAF1 METRN CNMD IDI1 EHHADH H3C4 KIAA0586 CARHSP1 SLC7A4 IL17RE GZMK SNAP47 PMEL HIPK4 TMEM102 RPS4Y2 AURKAIP1 ITGA5 PSMB3 FAM161A IRAK3 FHDC1 CCDC34 CCDC83 CRCT1 WDR54 ANGPT1 MXRA5 FADS2 TMEM204 ZNF423 BEST1 C1QTNF9 ANO9 CXCL10 NTRK1 SOX14 HSDL2 ENTPD1 MYADM PRDM11 PPP2R3A CST3 SIL1 PAK6 TRAF6 CHST2 PIN4 TIE1 ABRA MAP2K3 IFT38 TENT5B WFDC13 MT4 EBP GJB1 CHIT1 PIEZO2 CXADR LTBP2 FZD10 H2BC14 CMKLR1 BTNL9 RGS7 NFRKB FBXL7 ENC1 AMIGO1 GPM6A H1-8 EMC10 NETO2 QPRT C11orf71 RGS18 COL5A1 ARMC9 ZNF319 TMEM116 RPA4 SLC27A2 OCIAD1 MTNR1B GDF1 MB TDRP KRT32 CYP4Z1 PLEKHG2 PRRG3 PBX2 NT5C1B MYH1 EXD1 ZNF337 G6PC1 TMEM151A NXPH3 GATA2 NIF3L1 TAF15 DTNA ATXN1L COX6B2 EID2 SHCBP1L LY6K ST3GAL4 ELP6 PRAP1 PRPF31 FASN ATP6V1A ASCL1 HNF4G NUDT7 BSPRY ADTRP TNFSF18 OVOL2 IL22 SLC16A3 HSF1 LIPC CA8 CLASRP ADAMTSL1 KCTD17 MLYCD NRP2 CACNG6 RFC5 FRMPD4 BDKRB1 TM7SF2 SYMPK HEBP1 L1TD1 ZNF680 LAPTM4B FMOD SLC7A11 RTL8C SLC4A11 MYOM1 PRXL2A CORO2B RBFA PRPS1 IL7R CNOT3 MAGEB10 NPR3 RNF148 CLCN3 DMBX1 HNRNPR KCTD4 RNF187 KLHL21 TMEM45A PLEKHM3 PHYH GFOD1 SYNE1 GALNT1 ALKAL2 NICOL1 MCFD2 TGFB2 BMP5 GPC6 ANKRD7 ABCA10 ATP2B2 CHDH SHE H2AC8 PTDSS2 MARK4 MAP6D1 KATNA1 IRF6 AVIL GPHA2 ATP2A3 MAN1A1 GPR45 OTX2 CHFR ALG6 CCSAP ITIH1 GSDMB CHIC2 PITX2 MYL10 ZNF300 TMSB4X NPVF CLRN3 TREX2 GPX3 EPHB4 DCPS TDO2 BEND2 AKR1C3 SORCS1 TXNDC17 WFDC1 SLC13A3 SYDE2 TACR3 RELL1 ITPKA FADS1 DNAAF6 SMOC1 COL8A1 CXorf51A HNMT GLT8D2 NR3C2 SVIP TNS1 TMSB10 SLC25A10 MID1 GBGT1 SELENOP LHX2 TAAR9 SVIL TANGO6 IL12A EXO5 FXYD6 TRH SPG11 UCMA CNDP1 TTLL12 MAS1 KDM7A CTXN3 NUDT22 CHADL GLDC KCNJ4 SPACA5 HOATZ KLB GEMIN5 LKAAEAR1 SPACA7 GFAP DRC12 KIF7 H2BC13 SEC14L4 SLC10A3 RCCD1 RMI1 MS4A3 SPC24 SYNC TMEM80 MADD TGFB3 NDNF PUSL1 IMPA1 CDKL2 CDK6 H2AC25 PKD1L3 LRRC2 PFKL NUTM2A NXF2 RCSD1 OVGP1 MYCT1 CFAP46 IGLON5 ZNF804B MDK CLDN15 LSS CD177 SCD GLP2R ERG28 ADRA2C CTDSP1 FDPS ANXA1 OTULINL H4C15 SLC9A9 ANKRD46 PLA2G12A HNRNPK H2BC17 SLC30A9 MAPK7 MLN ATG4A SOBP PTGDS CIDEB MEGF10 PLPP4 APEH INSYN2A H1-2 SHOX TCHP TTC12 PPIH PPM1B DHCR24 REG3G NR2E1 FAP MED15 ATP8B3 TMC8 H3C7 GPRC5D MPP1 OLFML2B ALX3 APOL2 AP1S1 MYOZ1 FGF1 SLC34A1 ALPL ARMCX2 OGFOD2 MSMO1 HMGCS1 TCF25 SETBP1 ZNF385D PDE3B FZD3 EIF3I CHD3 PKDCC H2BC11 ZDHHC13 LAMA5 RIDA CYP4X1 SMIM29 AGO3 MAGEC3 TMEM202 OSBPL10 PTPRG SMG7 PABPC4L GRAMD4 RNF215 ORC3 CKMT2 DDHD2 KRT6C FAM177A1 SYT15 TBX18 MS4A6A EPHA3 RGS16 EYA1 LRP5 PER1 CRYZ SOWAHA PLCE1 PACRG FHL1 C20orf141 SPATA22 NFATC3 FDFT1 KLHL6 KALRN GZMM DNAI1 MTCH1 PHLPP2 KCND3 LARGE2 LRPPRC ADGRL2 TRIML1 CRACDL SLC35G2 RFLNB SLC2A12 BTBD8 EMP3 MMP19 UTS2R SAV1 ADCY8 BRSK1 GHRHR TPH1 CPXM1 FBXO34 OPCML DKK1 ANKRD45 GTF3A BTNL3 TGFB1 APLP1 ZSWIM2 PGF CELA2B FZD5 EYA2 BEX5 FGG PARP12 SNAI2 SMCO3 SYT17 ALDOA SALL4 PRR18 CHST9 P3H2 ANOS1 PDGFRA ALDH4A1 AQP5 PLAGL1 PSAT1 CD163L1 CBX6 YRDC ASPG SLAIN1 CST6 DYRK3 ERMN SIX3 LRRC8E ACAT2 KDM5D PCGF2 CDKN2B RRAD COX7B FOXP2 PIK3C2B SLC16A14 CSAG1 THTPA LYZL1 SPOCK1 C1QBP ABCG8 KATNAL2 CDHR5 NME5 IGF2 WWOX KRTDAP LSAMP RBP1 AMD1 IQCF6 FUZ CCDC146 TBX6 AVPR2 TMEM47 CD151 MUC12 OR7E24
Column: KAUP_A_2673559_SM2722.xlsx-Table_S1-Table_S1_Differentially_expressed_genes_DEGs_identified_in_the_RPE-choroid_of_the_macular_region_in_early_AMD_patients

Genes (726): CD8A GPX3 CFAP68 ZNF93 KRT79 KDR ARHGEF5 CMTM8 ZNF28 DDB2 SAPCD1 ZNF79 DACT1 ECE2 CACNB2 CNOT9 RHOC CYTIP NSMCE1 SPANXB1 ERCC8 OR8D1 ZNF772 IFITM2 FAM162B CD163L1 CPAMD8 DENND3 AICDA PID1 BTG3 CGNL1 TTC7A SERTAD4 TP53INP1 PIEZO1 PON2 PDGFC CARS1 HUS1 SH3TC2 NHERF1 ZNF790 SMARCAL1 SLC1A1 TCEANC2 KCNE5 TSPAN13 FAP ZFP36 MYC ITGB1BP2 GSTT2 CXCL16 ACSS1 SASH1 STAT2 UBE2E1 CBY1 ECSCR LRRK2 MARCKS MYH11 STAC2 CCND2 CFI CD86 ASF1A EZR AR POSTN POU4F3 ICAM2 RAC3 YARS1 EPOR EHD4 IFI16 NXPH3 DMD LIX1 ETHE1 EIF2S2 NKAPL CD44 PMEL PCDHAC1 KIF23 CEPT1 IGFL2 C19orf47 LY6K GPR27 GPR37 ZSCAN2 NOTCH2 SEPTIN10 PBXIP1 ZNF584 INF2 KCNC2 AP1S3 FHL1 CBLN3 TUBA8 JMJD7-PLA2G4B IQCF6 BUD31 CD14 GRP GPR137B HOMER3 IGFN1 APOE MET EIF2S1 CCDC171 ANGPTL4 PLAAT3 SCPEP1 RIMS3 FGFBP2 SCG5 SLC17A6 RASIP1 DENND6B CHAC2 STAB1 AHNAK STX2 CYBRD1 ITGB1BP1 B3GALT6 CPNE4 IFITM3 IL20RA HGF LSP1 MAK16 NAP1L5 HDDC2 ZNF461 MARCO C1R MRPL4 ANKRD24 EPHX4 ATOH8 GPR61 TRUB1 MDFIC SAT1 ASTE1 BET1 RHBDL3 SLC39A9 COXFA4L2 RSL24D1 MAN2B1 C1S VSIR DKK3 AMY1C FBF1 FLAD1 PDE6C SLC27A4 GNAL GLCCI1 TRIM63 IRAG1 LGALS3 SOX11 MTTP DDR1 ZNF516 ADM FOLR1 GSN VCPKMT PRM2 SLC1A4 SEC14L3 FAM184B TMPRSS5 AARSD1 IGFBP2 ZHX2 FAM124B SMCR8 KRT15 TGFB1I1 MYOZ3 PNPLA3 CDH3 CYP4F11 BCL2L15 MASTL ZNF718 C7orf25 CRABP2 BMPR1B WDR97 ASCC3 NOP16 HENMT1 ZDHHC16 ITGA6 RGS1 NME1 CST5 UPK3B CXorf38 CYP4X1 THAP6 CT83 DDIT3 DNAJC17 H2BC3 UCHL1 MRPS15 ZNF395 IGHMBP2 MCM9 RFTN1 ARHGAP9 TAF9B PHYHD1 SAMD15 GDF1 GFI1 STYXL1 VIM ADSS1 CLU SMIM3 ANO3 ASPNAT VPS8 GNG4 PPEF1 PDRG1 MS4A5 NTN4 SLC7A1 GLIPR2 ACP5 PPP1R1C EPS8L2 PSMD5 ANTXR2 PDPK1 TPBG STARD9 LDB2 ZCCHC24 EIF1AD OR1N2 OPN1MW H2BC12 C8orf58 SCRG1 RMND1 ITFG2 S100A13 COL27A1 ITPRIPL1 TRMT2B HTR1E TMX2 COL9A1 MST1 GFPT1 ZNRF2 ZNF239 COL9A2 ATF7 SNN CLDN3 MAPK4 TGFBI CD28 TNFRSF14 DTNA FMOD DSC1 MTHFD2 LEMD1 H3C10 ANG RNF157 TACO1 DLG5 FOLR2 FCGBP MXRA8 SYT2 P3H2 RASL10A GLTP ITGB4 ALG11 PPIL1 CEBPD COCH CDC73 SREBF1 C2CD4B KLHDC10 SPHK1 RGS3 HLA-G VMO1 RPL39L SAMD11 CXCR4 SERPINA5 OR5A1 USP26 C4B DNAI3 NIP7 QSER1 PLSCR4 ABCC12 KCNE1 H3C12 HYOU1 TYROBP TMEM176A CTPS1 CATSPERQ PI4K2B MRPS35 FBP1 HIGD1B VTA1 GFAP SRPRB SFTPC KHDC1 CAPN5 C11orf87 DMP1 PIERCE2 FZD7 HDGFL1 NXPH2 SPTB SCARB1 IARS1 SPC25 RYR1 TAP2 SULF1 GARIN1B TTC39A LDHB ICA1 SOCS2 RARRES2 TTR TATDN3 FOXI3 CNIH2 SLC6A13 SFXN2 RASA4 FAM107A HLA-DRA RASGRP1 NPC2 EFNA1 TBC1D2B IGF2 EGFL7 PTN TIMP3 MUC1 ERN1 MAOB PPP1R3B PAK6 CHRDL1 SERPINF1 ABHD14B GDF10 WDR4 ANKLE1 ADGRB3 SETMAR CASP4 NUP210 DOK1 PPP1R13L SERTAD3 IL17B RIC8B HSD11B1 ARHGEF16 ZPR1 RAG2 FKBP5 MEX3B MEGF6 ADRB2 RBPMS PAPLN ABCB1 ECHDC3 CRYL1 CNDP1 NPHP3 MFAP4 MMEL1 ADORA2B DDX18 TUBB2B NEB SAAL1 RSPO1 RXRA QSOX1 LMO2 MRPL37 SELENOW FAM50B VEGFA DAGLB NALCN ABCD2 SPATA13 GRIN3A UROS WFIKKN2 SEMA3B FJX1 NAPG KNOP1 CFAP61 RBBP8 SPACA6 VASN CXXC5 GPM6B ZFP69B CAP2 PLTP WDR27 GPNMB ABCC3 PDPN SESN2 PDE6H ARFRP1 LHFPL5 MOXD1 METTL1 CLEC4D PRMT3 PLA1A SNX15 DEFB119 BRINP2 SOD3 RBP7 TEK PTPRZ1 NTRK2 KATNAL2 SLC2A4 SERP2 ZFP36L1 PANX1 S1PR2 SLC25A19 PFKP BOK BEST1 DPYS SCGB1D1 COL20A1 C1orf162 ZMAT4 GLRB AQP4 SERPINB1 CDCA7L FAM111A USP45 SAP30 SUCLA2 ARHGAP20 GDF15 KBTBD6 ZNF57 FOXD2 CRYM BCL6B MRAP2 TNC PPARG MYL9 MALT1 PFKFB4 ANKRD18A CLIC1 CTNNA2 MICALL2 SGSH PROS1 EFEMP2 TMEM182 MYLIP LGI4 CD82 NR2E1 DDO LRRC75A TSPYL4 TIMM44 LTBP3 TMEM242 TOMM20L SYNM MRM3 HK2 PLEKHA7 PTPRB DEPP1 BUB1B SLC1A6 NPHS2 DPP10 PRMT2IP PSMC3IP MGST1 ADAM30 ZNF292 POLR3D ABCA7 IZUMO4 CIDEC MSR1 SH3GL2 STK3 NEK6 VTN PYCR1 SLC27A6 SIAH2 RAD51B GLRX3 MDH1 MSANTD2 PLOD2 FGFRL1 LRRC4C HERPUD1 RNASET2 MYRF CNBD2 PTGDS S100A6 TRPM8 NPVF FAM181A HP TAMALIN SCARA3 EIF4A2 CNTLN SERPINA3 PCDH8 ZBTB2 MAP7D2 STRC C3 LOXL3 SUSD1 GPR183 SLC15A3 COL16A1 CCDC86 PRPS1L1 ACAD11 FGF2 HES1 ARG2 SLC2A5 FCGRT FBXO45 TRIP6 KNCN AQP1 PLEKHS1 ATP6V1C2 LILRB3 LURAP1 TSPAN6 HSD17B2 SERPING1 RFLNB PITRM1 ZFP36L2 MOB3B LENG8 TRAF6 EHD2 MYRIP TPRX1 FIG4 TIMP1 TSKU BUB1 EMCN FANCE HLA-DQA1 EXOSC6 SHQ1 ATF4 C1QA STAT4 SLC2A1 ATP6V0E1 HMCN2 RSBN1L PTPN5 AS3MT XBP1 FBXW5 MRPL44 OPN1LW ERBB2 SYNPO2 NNMT ZNF747 TMEM37 MORF4L2 CHST9 DARS1 RIBC2 PFKFB3 ADGRA2 PRKX SLC13A3 KCNG1 INSL6 IGFBP5 PMFBP1 AEBP1 TRA2B CPLX3 PTGS1 PYGL FCGR2B ABCA13 GNLY OLR1 OPRK1 ERBIN COL18A1 GGTLC1 SLPI MTRF1 SERPINB9 RBM41 ADAM18 SSX2 SPINK6 CFD TGFB2 LYPD6B CLN5 KRTAP10-10 WNT4 WSB1 NFATC1 KCND2 CCT2 SLC25A20 CHST6 CREB5 ASNS RHBDF2 GRHL3 LSR ABCA2 RGS7BP IL17RC FRZB MYL5 CYYR1 POU2AF1 IL13RA1 TAFA2 SCGB1D2 VWA1 FABP7 ZC3H8 TIMM10B RHOU GLRX2 CLIC5 PGGHG CHIC1 SIRAL2 CALCA CP PRAM1 DCP1B PLCL2 IGFBP6 ICAM1 VSNL1 TMEM25 TTBK1 RDH5 KCNIP1 STARD13 PDE8B RNF122 ESYT1 COG8 PI16 CYP2A7
Column: KAUP_A_2673559_SM2722.xlsx-Table_S2-Table_S2_Differentially_expressed_genes_DEGs_identified_in_the_macular_retina_of_early_AMD_patients

Genes (10): LUM DKK1 EEF2 GFAP SSBP1 IL4I1 SIX3 DHCR7 MRPL36 FASN
Column: KAUP_A_2673559_SM2722.xlsx-Table_S3-Table_S3_Gene_score_and_gene_ranking_in_each_algorithm

Genes (10): EEF2 GPX3 SSBP1 FASN DKK1 MRPL36 ERMN GFAP SIX3 TNNI3
Column: KAUP_A_2673559_SM2722.xlsx-Table_S3-Unnamed_4

Genes (10): FDPS SCD HMGCS1 SQLE CYP51A1 ACAT2 GFAP FASN DHCR7 EEF2
Column: KAUP_A_2673559_SM2722.xlsx-Table_S3-Unnamed_8

Genes (10): ERG28 TM7SF2 IDI1 RMI1 CRYZL1 SLC27A2 MCM2 LSS EBP NDP
Column: KAUP_A_2673559_SM2722.xlsx-Table_S3-Unnamed_12

Genes (10): EEF2 ACAT2 HMGCS1 FDFT1 SCD FDPS GFAP MSMO1 SQLE FASN
Column: KAUP_A_2673559_SM2722.xlsx-Table_S3-Unnamed_16

Genes (10): MSMO1 DHCR7 TM7SF2 INSIG1 IDI1 EBP ERG28 DHCR24 LSS CYP51A1
Column: KAUP_A_2673559_SM2722.xlsx-Table_S3-Unnamed_20

Genes (10): TIGAR GFAP ALDH4A1 BCAT1 ACAT2 CNDP1 OAT DHRS13 ERMN CD86
Column: KAUP_A_2673559_SM2722.xlsx-Table_S3-Unnamed_24

Genes (10): IDI1 FDFT1 ACAT2 FDPS INSIG1 DHCR7 HMGCS1 SCD SQLE FASN
Column: KAUP_A_2673559_SM2722.xlsx-Table_S3-Unnamed_28

Genes (10): DHCR24 CYP51A1 IDI1 LSS MSMO1 HMGCS1 FDPS SQLE DHCR7 FDFT1
Column: KAUP_A_2673559_SM2722.xlsx-Table_S3-Unnamed_32

Genes (10): ACAT2 FASN MSMO1 FDPS SCD INSIG1 SQLE DHCR7 FDFT1 HMGCS1
Column: KAUP_A_2673559_SM2722.xlsx-Table_S3-Unnamed_36

Genes (10): MRPL36 GFAP DHCR7 EEF2 HMGCS1 ALDOA FASN ACAT2 CYP51A1 FDPS
Column: KAUP_A_2673559_SM2722.xlsx-Table_S3-Unnamed_40

Genes (10): BCAT1 IL4I1 FASN EEF2 GFAP ASPNAT ACAT2 ASAH1 SSBP1 GDF1
Column: KAUP_A_2673559_SM2722.xlsx-Table_S3-Unnamed_44

Genes (44): IDI1 BCAT1 CRYZL1 DHRS13 FDPS GDF1 SCD ASAH1 ERMN INSIG1 LUM DKK1 ERG28 ACAT2 EBP ASPNAT LSS TM7SF2 ALDOA DHCR24 SQLE DHCR7 EEF2 GFAP FASN CYP51A1 RMI1 MCM2 GPX3 CNDP1 OAT SLC27A2 ALDH4A1 NDP IL4I1 MRPL36 FDFT1 SSBP1 SIX3 CD86 HMGCS1 TNNI3 TIGAR MSMO1
Column: KAUP_A_2673559_SM2722.xlsx-Table_S4-Table_S4_Basic_information_on_key_hub_genes_enriched_by_12_algorithms

Genes (600): DAPK3 SIDT2 ATP6AP2 TPCN1 CTSA ATG9B BNIP3L WDR48 PDCD6IP SIRT1 ATF2 VPS33A EGF SIRT3 GRB10 IGF2BP1 LAMTOR2 WDR45 GALC SCARB2 HYAL1 CAPNS1 CPQ USP7 ATG4D ITFG2 ATF4 PPARG PRR5 PRKAA2 ASAH1 JUN KICS2 MIEF1 SH3GLB1 LMX1B CHID1 SIRT6 SIRT7 WDR24 KRAS HERC1 LRPPRC CHKA NIPSNAP1 PIK3CD ATG101 RHOQ MAN2B2 CAB39 VAMP7 ATP6V0D1 ATP6AP1 RAB34 U2AF1 CDC42SE2 RAMP3 STK39 RPTOR SLC38A9 DOC2A NUAK1 PRKAG2 DEPTOR ATP6V0B OPTN CBL CAPN1 MCOLN3 TMEM59 PICALM VPS16 MAN2B1 TPP1 SP1 CALCOCO2 PRR5L PAQR3 CLCN6 TMEM9 VPS41 DYNLL1 FIS1 CRTC2 PSEN2 OPA1 PRKAG3 TAX1BP1 ATG14 STRADA SOX2 ABCB9 NFKB1 DAB2 NRAS UNC93B1 PIK3R5 RAB11B LGALS8 SPHK2 AKT1 DAPK1 RRAGD VPS39 IDS CSTB RILP UCP2 HGSNAT UVRAG TGM2 ATP6V0A1 NRF1 IDUA ULK2 ATP6V0E2 PIK3C2G BECN2 GAA RARA PCSK9 MCOLN1 CREB1 FNIP1 VPS11 FUNDC1 CASTOR1 MAP1LC3B2 ATG2A TRAF6 MFN1 CAPN2 PRDX6 PPP2R2A CTSO GLB1 PLBD2 HIF1A CUL4A TFE3 GALNS PIM2 NEU1 EGR1 CCZ1 HTRA2 ATP6V1B1 NEK9 BAG3 IRF1 ZKSCAN3 SIRT2 PPT1 TMEM74 NEU4 WIPI2 ZNRF1 ITM2C RAB24 TTI2 ATP6V1C2 NAGA HEXA ATP6V1E2 SESN1 RUBCN VPS35 CTSC MFF RAB14 SREBF1 MARCHF8 USP8 ATG3 KEAP1 CUL4B RAB4A RAB20 CTNS LAMTOR4 ATG4A SEH1L RPS6KA1 CEBPB RAB18 ESR1 RHEB BDNF MANBA HSPA1L CLK3 USP15 ULK3 ATG7 WIPI1 FBXO7 SLC11A2 CYBB PEBP4 ATP13A2 CIP2A WDFY3 RAB5A FOXO4 PIK3CB PGK2 ZFYVE1 FNBP1 PIK3C2A PRKCA BNIP3 MEF2A GABARAP RRAGB MAP1LC3C HDAC10 MST1 ULK1 MFSD8 NOX4 HMGB1 VCP RAB8B HEY2 PRKAA1 RAB3GAP1 TBC1D17 EPAS1 ATP6V1F PHB2 PXN ABCA2 RAB9A SPACA3 WNK1 SKAP1 CTSF RELA DAP USP11 ATG16L1 USP25 ITPR3 FOS LAMTOR3 ACVR2B HPS1 VMA21 BIRC5 MTDH STUB1 WDR45B MAPKAP1 GORASP2 SCOC TP53 MOS AKT1S1 PIK3CA LMX1A ATP6V0A4 TPD52L3 NPRL2 ROCK1 SAMTOR CFTR TPCN2 NAGLU RAB27A ATP6V1A STX17 EIF4EBP1 SLC17A5 FOXO6 FNIP2 ATP6V0E1 GPR137B PRKAG1 DRAM2 TTI1 UBE2D2 GNS ABL1 AP1G1 ATP6V1G3 ATP6V1B2 RAB32 STING1 RPS6KB1 HDAC1 CTBS MAPK8 PMAIP1 TMEM192 TCIRG1 SEC13 MAP1LC3A TBC1D15 ATP6V1C1 RRAGA RELB USP10 ACP5 GABARAPL1 SLC15A3 LRP2 RNF13 FEZ1 LAMTOR5 RAB33B STAT1 RILPL1 RUFY4 YKT6 PCM1 NPC1 SCPEP1 ZNF746 RB1CC1 SIAH3 PPARGC1B CHIT1 MYO7A PSEN1 KPTN NFE2L1 RFX1 USP30 TSC1 MYC RAB8A RAB23 PARK7 CTSB STAT3 RAB1B SIRT4 ATG9A TM9SF1 SLC36A1 PIK3R3 FOXO3 JUNB RAB1A BAG4 SMPD1 LY6G5B ATP6V1H MT3 NRBP2 MAPK4 CLK2 PRKAB1 MARK4 TSC2 GUSB LRBA CTSD CLN5 PI4K2A HPS4 TNFAIP3 PPT2 CD1E TELO2 PINK1 SRC CTSS NPRL3 ABL2 CLCN5 ATG12 DNASE2 ZEB1 HYAL2 BECN1 PIK3AP1 LITAF CTSZ TRIM23 NACC1 LAMP2 HDAC4 RAMP2 HRAS MAF1 PIK3R1 FLCN LAMTOR1 UBE2N PIK3CG MIOS LIPA GLA DDIT3 TSKS PIP4P2 MLST8 STARD3 ATF3 ATG16L2 PRKDC CASTOR2 ABCA5 PRKCE CLN3 USP16 PPP2CA HDAC5 BTRC VMP1 MAP3K1 NME4 CST3 STRADB TECPR1 NR1H4 LARP1 SPATA18 HDAC2 ATP6V0C SNAP29 VTI1A LAMP1 CTSG ARSG ATG4B PLD1 ATP6V1E1 PRCP XBP1 PIK3R4 PIK3R6 BMX MAPK14 TP53INP1 CISD2 WAS DNAJC5 EPDR1 CERS1 PRKAB2 USP35 TFEC PIP4P1 CLN6 ATG13 SIRT5 RAB7A KCNE1 ARL8A ZNRF2 PHB1 LAMP3 TRIM13 NEDD4L SLC29A3 GABARAPL2 RNF185 STS RAB39A ATP6V1G2 RNF2 NEDD4 FOXO1 AK7 UBE2D3 EI24 CLCN7 ATG2B CLCN3 MIEF2 MITF PIK3R2 CTSH CAMKK2 RAB11A NIPSNAP2 SLAMF1 CD68 MCL1 ALPK2 EEF2K RICTOR NBR1 MAP1LC3B ELAPOR1 MAPK3 HDAC6 ARL8B PRDX5 SUPT20H MUL1 PPARGC1A CTSK BCL2L1 GBA1 RAB5C ATF5 ATP6V1D NPC2 HYAL3 SGSH RNASET2 BCL10 ATG4C ATG5 SESN2 E2F1 ACP2 TOMM7 DEPDC5 SZT2 VAMP3 NFE2L2 ATP6V1G1 MYO6 ESR2 PIK3C2B IKBKB VPS18 MFN2 ATP6V0A2 LGMN IRGM ATG10 DGKB CUL5 SESN3 BCL2 CAB39L DAPK2 TIE1 MTOR CAST NCSTN BCL2L13 IFI30 ATF6 WAC SMURF1 CD1B EIF2A RRAS STK38 CUL3 ARSB CTSL TLR4 PRKACA ARSD HPSE RAB5B FUCA1 CTSE RAB25 SGK1 PCYOX1 SREBF2 TFEB RRAGC GOLGA2 ADA EVA1A DRAM1 PGAP6 RAB35 WDR59 AP3B1 STX7 PPARA HCK HEXB PRKN RAB4B MRAS LPIN1 GLYCTK MAPK1 PIK3C3 EPG5 BIRC6 RPS6KB2 AMBRA1 HSF1 DNM1L AGA TBK1 GM2A TSPAN1 UBE2L3 YY1 LIMK1 HSPA1A GGH SQSTM1 C9orf72 STK11 LMBRD1 SIAE
Column: KAUP_A_2673559_SM2722.xlsx-Table_S5-Table_S5_List_of_autophagy-related_genes

Genes (21): LAMP1 MCOLN3 CLCN3 PIK3C2B NPC2 TIE1 STK38 MARK4 HSF1 DAB2 CST3 ASAH1 LRPPRC TBC1D15 XBP1 PPARG CHIT1 ATG4A ATP6V1A TRAF6 BCL10
Column: KAUP_A_2673559_SM2722.xlsx-Table_S5-Unnamed_1

Genes (26): NPC2 XBP1 ATP6V1C2 MST1 SESN2 ITFG2 TRAF6 SREBF1 ATP6V0E1 SLC15A3 CLN5 ATF4 KCNE1 SCPEP1 MYC MAPK4 MAN2B1 ZNRF2 ACP5 RNASET2 SGSH PPARG GPR137B TP53INP1 DDIT3 ABCA2
Column: KAUP_A_2673559_SM2722.xlsx-Table_S5-Unnamed_2

Paper: PMC13501989
